Paper: PMC7927156 (part 2 of 2)
Source: Rummagene, which extracts columns of genes from supplementary tables. Genes are given as human symbols even where the study used another organism, and not in the table's order.

Column: NIHMS1658641-supplement-5.xlsx-Section_IV_-_Metabolic_GeneSet-Unnamed_23
Caption: native BJ parent cells at the fibroblast, iPSC, and MSC fates, respectively (Figure 5A; **Table S4**)
Genes (50): UGT2B4 NME4 ACSM3 B3GAT3 GAMT UGT2B11 AHCYL1 HEXB HK2 ATP12A PLA2G7 B4GALT4 ALG10B CBS CA13 LAP3 HACD2 ISYNA1 MBOAT1 SMPD2 NT5E AK1 ALDH7A1 DERA HMOX1 PGM1 B4GALT7 ALDOC PNLIP CYP2C19 FMO2 GGCT BCKDHB PLA2G5 AGXT DLD CYP1B1 ADH1C SMS PIGX ALDH9A1 MGST2 UGT1A1 GALNT12 PLA2G2C CYP11B2 CYP3A7 WARS2 TRMT11 ALDH3A2

Column: NIHMS1658641-supplement-5.xlsx-Section_IV_-_Metabolic_GeneSet-Unnamed_24
Caption: native BJ parent cells at the fibroblast, iPSC, and MSC fates, respectively (Figure 5A; **Table S4**)
Genes (47): TARS3 AGMAT PLA2G6 PYGB CYP11B1 ADH4 NME1 CYP2C8 PTGS2 GLUL GAD2 HMOX2 NADK ALDH3B1 ALDH3A2 UGT2A3 ALDH7A1 G6PD ST3GAL3 GALNT2 PSPH UGT1A1 CTH UGT2B17 HK3 ENPP7 DGAT1 MGST1 HEXA INPP5J STT3B MT-ATP6 KMT5B GSTM3 ACAD8 LDHAL6B PLA2G2F MDH1 NME1-NME2 PLA2G2D B3GAT2 MGST3 AHCYL2 ASMT AKR1B1 MTAP PIGA

Column: NIHMS1658641-supplement-5.xlsx-Section_IV_-_Metabolic_GeneSet-Unnamed_25
Caption: native BJ parent cells at the fibroblast, iPSC, and MSC fates, respectively (Figure 5A; **Table S4**)
Genes (44): PYGM AK2 PGM1 PLA2G2E EXTL1 HK1 GALNT3 UGT2B11 LARS1 GSTM2 CYP2C9 DLAT GLYCTK HSD17B6 NNMT CYP2B6 GOT1 NME2 PLPP1 AGXT DEGS1 ME2 MAN1A2 PLA2G12B LDHAL6B GPLD1 SUV39H1 FMO3 UGT1A3 B3GALT2 MAT2B ALDH7A1 B4GALT2 ACSM4 MGST3 ADH4 UGT1A4 ECHS1 MT-ATP8 CTH INPP5K HK2 NIT2 SUCLG1

Column: NIHMS1658641-supplement-5.xlsx-Section_IV_-_Metabolic_GeneSet-Unnamed_26
Caption: native BJ parent cells at the fibroblast, iPSC, and MSC fates, respectively (Figure 5A; **Table S4**)
Genes (44): UGT2B15 MAT2A GALNT17 ALDH3B2 TKTL1 NME3 GSTA3 UGT2A3 OGDHL ASH1L HK1 UGT1A10 FTCD PLPP2 ALG10 PYCR1 B3GALT1 MLYCD UGT2B17 EXTL2 PIGC DLD HMGCS2 PTGS1 LDHA AK4 PYGL PPOX SGPP1 SYNJ1 PLA2G10 LPL SARDH ALDH9A1 ATP5PD GAA ADH5 ALDOA VARS1 PKLR GSTM5 PLA2G12A GOT1 HSD17B7

Column: NIHMS1658641-supplement-5.xlsx-Section_IV_-_Metabolic_GeneSet-Unnamed_27
Caption: native BJ parent cells at the fibroblast, iPSC, and MSC fates, respectively (Figure 5A; **Table S4**)
Genes (41): SETD1B EHHADH ST8SIA1 PARS2 FTH1 MTR PLA2G4B HK3 UGT2A3 PC CYP2C19 LDHA AMDHD1 AMT KMO GSTA1 NDUFA2 MDH2 UGT1A8 ALDH1B1 ALDOC ALDH9A1 NEU4 ASS1 UGT1A1 PLA2G2C PFKP POLR3C ALDH4A1 POLA2 LDHAL6A EXTL3 GSTM1 LPCAT3 ALG11 CYP2A13 GALNT1 UGT2B11 PLCD4 ADH5 ALDH3A2

Column: NIHMS1658641-supplement-5.xlsx-Section_IV_-_Metabolic_GeneSet-Unnamed_28
Caption: native BJ parent cells at the fibroblast, iPSC, and MSC fates, respectively (Figure 5A; **Table S4**)
Genes (37): CANT1 UGT2B11 UGT2A3 NDUFA3 POLR3G MARS2 PLA2G2A DOT1L PCCB GPI HMGCS1 ALDOB ST3GAL2 ITPKA SUCLA2 ENO1 ALG8 CAD PLA2G2F CYP2C8 SDHA ALDH18A1 UGT2B10 GALT ALDH3A2 UGT1A7 UGT1A3 GLA GSTA2 DGKQ PAFAH1B2 CBS DLAT UGT1A4 HEMK1 ASPA CHDH

Column: NIHMS1658641-supplement-5.xlsx-Section_IV_-_Metabolic_GeneSet-Unnamed_29
Caption: native BJ parent cells at the fibroblast, iPSC, and MSC fates, respectively (Figure 5A; **Table S4**)
Genes (37): GSR MTMR7 HIBCH ACSL5 UGT2B7 ACER1 POLR3F WARS2 ACACB MAT1A CYP3A7 PKM ALDH5A1 ETNK2 NDUFA1 LCMT1 PLA2G2D ST3GAL1 AMPD1 GNE ITPA ALG2 ALOX12 CYP2C9 SUCLG1 SAT1 UGT2B15 MDH1 ALDH2 NSD2 ITPKB UGT1A1 CBS ADH1A UGT1A4 CARS1 ALDH7A1

Column: NIHMS1658641-supplement-5.xlsx-Section_IV_-_Metabolic_GeneSet-Unnamed_30
Caption: native BJ parent cells at the fibroblast, iPSC, and MSC fates, respectively (Figure 5A; **Table S4**)
Genes (36): MMUT CYP3A7 ASS1 UROD PLA2G1B UGT1A1 NUDT2 PFKP DLD LPCAT2 ADH1A AHCYL2 CTH HDC PLPP1 ALDH5A1 PLA2G4A DPAGT1 AMPD3 ITPK1 GOT2 EHHADH SUCLA2 UGT1A3 UGT1A6 NAGS B4GALT5 GSTA4 GFUS CYP2C9 ALDH7A1 DGKB IARS1 NAGK GSS FMO5

Column: NIHMS1658641-supplement-5.xlsx-Section_IV_-_Metabolic_GeneSet-Unnamed_31
Caption: native BJ parent cells at the fibroblast, iPSC, and MSC fates, respectively (Figure 5A; **Table S4**)
Genes (33): LCMT2 PLD1 PC BDH2 UGT1A10 OGDHL CYP2C19 GSTA4 BPGM CTH RFT1 UGT1A1 UGT1A5 C1GALT1C1 ASNS AMPD2 PIPOX HMGCS2 PRIM1 PLA2G5 UGT1A3 UGT2B4 DGKG DAO CHIT1 SUCLG2 RRM1 TARS2 ASAH2B AKR1B1 GPX7 CDIPT EHHADH

Column: NIHMS1658641-supplement-5.xlsx-Section_IV_-_Metabolic_GeneSet-Unnamed_32
Caption: native BJ parent cells at the fibroblast, iPSC, and MSC fates, respectively (Figure 5A; **Table S4**)
Genes (34): DPM3 GLO1 UQCRQ GCDH PLA2G12A ASAH1 CYP2C19 PPAT OXCT2 PCK2 GSTM4 NME4 IDH3G UGT1A8 GPX6 TRMT11 SORD SETD1A PLA2G12B MAT2A EHHADH DAO CYP26B1 SEPSECS AKR1A1 CYP2A6 ACACA RRM2 UAP1 INPP4B AMD1 COX15 UGT1A3 PRIM2

Column: NIHMS1658641-supplement-5.xlsx-Section_IV_-_Metabolic_GeneSet-Unnamed_33
Caption: native BJ parent cells at the fibroblast, iPSC, and MSC fates, respectively (Figure 5A; **Table S4**)
Genes (33): PLD2 PLPP2 GMPPA HMGCS1 UGT1A7 DDOST CYP2C19 ACO2 PCK1 HMBS MPST LDHAL6B ASPA UGT1A10 GCLC GUCY2D CYP2C8 GSTM4 PLA2G4B GOT1 NME5 PLCE1 GCDH MTFMT MAOB ALDH7A1 CYP2A7 ACSM2A ACSS3 RENBP DGKA ATP6V1H DHRS9

Column: NIHMS1658641-supplement-5.xlsx-Section_IV_-_Metabolic_GeneSet-Unnamed_34
Caption: native BJ parent cells at the fibroblast, iPSC, and MSC fates, respectively (Figure 5A; **Table S4**)
Genes (29): GSTK1 ACSM5 PCCA TYRP1 PLA2G1B GSTM3 UGT1A8 SMPD1 CHIA DPYS LDHAL6A KMT5C MGAT4B CYP2C8 LDHA ALDH6A1 NME1 MAOA UGT1A10 ATP5F1D TARS1 UGT1A6 PLPP3 ALDH1B1 ACOX3 PTDSS2 POLD4 PFKP CP

Column: NIHMS1658641-supplement-5.xlsx-Section_IV_-_Metabolic_GeneSet-Unnamed_35
Caption: native BJ parent cells at the fibroblast, iPSC, and MSC fates, respectively (Figure 5A; **Table S4**)
Genes (30): UGT2A3 PIP5K1C CYP2B6 ACSL1 ALDH2 PGM2L1 ALDH7A1 TAT GSTM3 ACACB ALG6 DNMT3L GPX5 NPL LIPC TYMP INMT GMPPB PLA2G2F L2HGDH DGAT1 DTYMK CBR1 ATIC CPS1 DARS1 LHPP B4GALT6 SETD7 UGT1A7

Column: NIHMS1658641-supplement-5.xlsx-Section_IV_-_Metabolic_GeneSet-Unnamed_36
Caption: native BJ parent cells at the fibroblast, iPSC, and MSC fates, respectively (Figure 5A; **Table S4**)
Genes (26): ACACA UGT1A8 ATP6V0D2 TXNDC12 NME2 HARS2 MAN2A2 SPTLC2 PIK3C3 DPYD ALDH7A1 UGT1A6 ALDH3A1 UGP2 UGT1A4 CTPS1 ACAA1 PCYT2 HIBADH AGL TDO2 DGKI P4HA3 MIF GSTM2 CYP2B6

Column: NIHMS1658641-supplement-5.xlsx-Section_IV_-_Metabolic_GeneSet-Unnamed_37
Caption: native BJ parent cells at the fibroblast, iPSC, and MSC fates, respectively (Figure 5A; **Table S4**)
Genes (25): DGUOK PKLR GALK2 UGT2A3 LCLAT1 ACAA1 UGT1A7 COX7A2L CBR3 CPT2 SPTLC1 EARS2 MAN1A1 GPX1 HAAO PSTK POLA1 AKR1A1 GSTM2 UMPS PIK3C2B UGT1A5 CDS1 ALDH1B1 NSD3

Column: NIHMS1658641-supplement-5.xlsx-Section_IV_-_Metabolic_GeneSet-Unnamed_38
Caption: native BJ parent cells at the fibroblast, iPSC, and MSC fates, respectively (Figure 5A; **Table S4**)
Genes (25): HSD17B8 ENTPD8 AGPAT3 MAN2A1 CPT1B GATM KYNU UGT2B17 CYP2U1 UGT2A3 PIK3C2G SI AKR1B1 ATP5MC3 FBP2 OXCT2 GFUS GPX2 UGT1A4 POLR3C EHMT1 UGT1A6 PNMT UCK2 SMPD3

Column: NIHMS1658641-supplement-5.xlsx-Section_IV_-_Metabolic_GeneSet-Unnamed_39
Caption: native BJ parent cells at the fibroblast, iPSC, and MSC fates, respectively (Figure 5A; **Table S4**)
Genes (26): AKR1C2 GPX3 TK1 ST6GAL1 LDHAL6A PIP4K2A ACOX1 UGT1A1 EARS2 AGPAT4 PGM1 NME3 CYP2A13 UGT2A1 AADAT SETDB1 DCT PLA2G1B POLE2 ALDH1A1 PFKM ALDH2 KDSR MMUT MGLL ATP6V1C2

Column: NIHMS1658641-supplement-5.xlsx-Section_IV_-_Metabolic_GeneSet-Unnamed_40
Caption: native BJ parent cells at the fibroblast, iPSC, and MSC fates, respectively (Figure 5A; **Table S4**)
Genes (26): OTC PFKL POLD1 EPRS1 PGS1 PIK3C2A LCMT1 GPAT4 LTA4H GBE1 B4GALT3 TK2 AADAT UGT1A4 POLR3G CYP3A7 MCCC2 CMAS AKR1C1 PKM ECI2 ATP5MC2 TPH2 IDH2 UGT8 RETSAT

Column: NIHMS1658641-supplement-5.xlsx-Section_IV_-_Metabolic_GeneSet-Unnamed_41
Caption: native BJ parent cells at the fibroblast, iPSC, and MSC fates, respectively (Figure 5A; **Table S4**)
Genes (27): BCAT1 ATP5MC1 GPX4 ACOT12 ACMSD RDH12 LYPLA1 POLD2 ECI1 UGT1A3 UGT2B15 TPO PRODH2 SETD2 UPP1 PTEN PGM3 ASAH2 UGT1A9 FARS2 LDHC UGT1A1 ALG5 POLR3F PTGES ALDH9A1 CYP1A1

Column: NIHMS1658641-supplement-5.xlsx-Section_IV_-_Metabolic_GeneSet-Unnamed_42
Caption: native BJ parent cells at the fibroblast, iPSC, and MSC fates, respectively (Figure 5A; **Table S4**)
Genes (23): B4GALT2 IDH1 OAT PIP4K2C ACSL3 UGT1A3 PRUNE1 LRAT AUH GNPDA1 UGT2A1 CYP3A7 POLE ATP5PB TH GSTM5 GAPDH ALDH3A2 G6PC2 SETDB2 CYP1B1 GPX5 PLA2G1B

Column: NIHMS1658641-supplement-5.xlsx-Section_IV_-_Metabolic_GeneSet-Unnamed_43
Caption: native BJ parent cells at the fibroblast, iPSC, and MSC fates, respectively (Figure 5A; **Table S4**)
Genes (21): MINPP1 OPLAH GMPPA STS CYP3A43 ACSL4 ATP5F1E CKM PNPLA3 FAH MGAT5B ENO3 GANC UGT1A10 GPX1 CAD RDH11 UGT1A3 BCAT2 PLOD3 ADPRM

Column: NIHMS1658641-supplement-5.xlsx-Section_IV_-_Metabolic_GeneSet-Unnamed_44
Caption: native BJ parent cells at the fibroblast, iPSC, and MSC fates, respectively (Figure 5A; **Table S4**)
Genes (20): UGT2A1 CES1 NSD1 ALG9 COX5A PLPP1 IPPK CMPK2 UGT1A5 ENO2 CYP4A22 BCKDHA PDE4B G6PC1 GCLM GPI GSTM5 CDIPT ACY1 UGT1A8

Column: NIHMS1658641-supplement-5.xlsx-Section_IV_-_Metabolic_GeneSet-Unnamed_45
Caption: native BJ parent cells at the fibroblast, iPSC, and MSC fates, respectively (Figure 5A; **Table S4**)
Genes (20): UGT1A10 DGKQ SRD5A2 TCIRG1 PIPOX PGAM4 MCCC1 POLR1E PDE4C SAT2 CYP2A6 GPX2 UGP2 GMPPB MOGS GGT6 UGT1A9 PIK3CA UGT1A7 PLPP2

Column: NIHMS1658641-supplement-5.xlsx-Section_IV_-_Metabolic_GeneSet-Unnamed_46
Caption: native BJ parent cells at the fibroblast, iPSC, and MSC fates, respectively (Figure 5A; **Table S4**)
Genes (17): ADH7 PIK3CB PGM1 GPX3 ANPEP NAT2 PDE3B GSTA1 NT5C1A UGT1A8 CYP2A7 CDS2 ALDH9A1 SRD5A1 UQCRHL FUT8 AGPAT1

Column: NIHMS1658641-supplement-5.xlsx-Section_IV_-_Metabolic_GeneSet-Unnamed_47
Caption: native BJ parent cells at the fibroblast, iPSC, and MSC fates, respectively (Figure 5A; **Table S4**)
Genes (16): GGT7 UGT1A6 CYP4A22 ATP4B DGKB UGT2B10 ALDH3A2 PDE4A GPX4 MGAT1 PIK3CD AGPAT2 UGT1A7 ADH6 POLR3A CYP3A43

Column: NIHMS1658641-supplement-5.xlsx-Section_IV_-_Metabolic_GeneSet-Unnamed_48
Caption: native BJ parent cells at the fibroblast, iPSC, and MSC fates, respectively (Figure 5A; **Table S4**)
Genes (15): DCTD UGT2B7 CYP7B1 PLCG1 CYP4F3 GSTA1 CEL CKMT1B DGKG NUDT2 GSTO2 GSTA2 DHRS4 LDHB ATP6V1D

Column: NIHMS1658641-supplement-5.xlsx-Section_IV_-_Metabolic_GeneSet-Unnamed_49
Caption: native BJ parent cells at the fibroblast, iPSC, and MSC fates, respectively (Figure 5A; **Table S4**)
Genes (15): GGT5 ALDH3A1 GPAT2 PLPP3 POLR2B GMPR2 UGT2B4 PYCR3 ALDH1A3 UGT1A6 ATP4A UGT1A9 CYP1A1 PLCG2 PLA2G4E

Column: NIHMS1658641-supplement-5.xlsx-Section_IV_-_Metabolic_GeneSet-Unnamed_50
Caption: native BJ parent cells at the fibroblast, iPSC, and MSC fates, respectively (Figure 5A; **Table S4**)
Genes (16): DGKA POLR2A UCK1 LIPF CYP1A2 ALDH3B1 UGT1A5 MAOB ATP5F1A GAA PDE6C LTC4S G6PD GAMT AKR1D1 PLCZ1

Column: NIHMS1658641-supplement-5.xlsx-Section_IV_-_Metabolic_GeneSet-Unnamed_51
Caption: native BJ parent cells at the fibroblast, iPSC, and MSC fates, respectively (Figure 5A; **Table S4**)
Genes (15): GSTK1 GGT6 ADH7 GPI PRODH GSTA2 DGKI ALDH3B2 ATP5PF HSD17B12 ODC1 UGT2B17 PI4KB PDE6D DCK

Column: NIHMS1658641-supplement-5.xlsx-Section_IV_-_Metabolic_GeneSet-Unnamed_52
Caption: native BJ parent cells at the fibroblast, iPSC, and MSC fates, respectively (Figure 5A; **Table S4**)
Genes (14): UGT2B10 AKR1C2 ALDH9A1 ALDH4A1 PHOSPHO1 POLR2D PIK3CG UGT2B15 PDE4D UGT2B17 ATP5ME GGT7 MAOA ADH6

Column: NIHMS1658641-supplement-5.xlsx-Section_IV_-_Metabolic_GeneSet-Unnamed_53
Caption: native BJ parent cells at the fibroblast, iPSC, and MSC fates, respectively (Figure 5A; **Table S4**)
Genes (13): PDE6A SDHA AKR1C1 LCLAT1 AOX1 UGT2B7 INPP5E UGT2A1 GGT5 ALDH3A2 UGT2B15 POLR2C CKMT2

Column: NIHMS1658641-supplement-5.xlsx-Section_IV_-_Metabolic_GeneSet-Unnamed_54
Caption: native BJ parent cells at the fibroblast, iPSC, and MSC fates, respectively (Figure 5A; **Table S4**)
Genes (11): GALM CYP1A1 HPGDS PYCR2 PRIM1 ALDH3A1 OCRL UGT2B4 ATP6V1A UCK1 ALDH1A2

Column: NIHMS1658641-supplement-5.xlsx-Section_IV_-_Metabolic_GeneSet-Unnamed_55
Caption: native BJ parent cells at the fibroblast, iPSC, and MSC fates, respectively (Figure 5A; **Table S4**)
Genes (11): ADH7 UGT2B17 UPB1 CYP3A43 UGT1A5 PLA2G2C ATP6V1E1 ALDOA PRIM2 PI4KA ODC1

Column: NIHMS1658641-supplement-5.xlsx-Section_IV_-_Metabolic_GeneSet-Unnamed_56
Caption: native BJ parent cells at the fibroblast, iPSC, and MSC fates, respectively (Figure 5A; **Table S4**)
Genes (10): UGT2B15 DLD COXFA4L2 DHRS4L2 GNPAT AK5 TXNRD2 CYP1A2 PTGDS GSTK1

Column: NIHMS1658641-supplement-5.xlsx-Section_IV_-_Metabolic_GeneSet-Unnamed_57
Caption: native BJ parent cells at the fibroblast, iPSC, and MSC fates, respectively (Figure 5A; **Table S4**)
Genes (9): RDH16 CMPK1 ATP6V1B2 PLA2G2D CYP1B1 GMPR LPCAT4 DLAT CYP2A6

Column: NIHMS1658641-supplement-5.xlsx-Section_IV_-_Metabolic_GeneSet-Unnamed_58
Caption: native BJ parent cells at the fibroblast, iPSC, and MSC fates, respectively (Figure 5A; **Table S4**)
Genes (9): CYP2A7 ATP6V1B1 NME5 ALDOB POLR3K PLA2G12A ADH6 PLA2G4E UGT1A9

Column: NIHMS1658641-supplement-5.xlsx-Section_IV_-_Metabolic_GeneSet-Unnamed_59
Caption: native BJ parent cells at the fibroblast, iPSC, and MSC fates, respectively (Figure 5A; **Table S4**)
Genes (9): GPAT4 G6PC2 RDH5 TBXAS1 PDE7B UGT2A1 ADH7 RRM2B ATP6V1C1

Column: NIHMS1658641-supplement-5.xlsx-Section_IV_-_Metabolic_GeneSet-Unnamed_60
Caption: native BJ parent cells at the fibroblast, iPSC, and MSC fates, respectively (Figure 5A; **Table S4**)
Genes (8): CYP1A2 PNP LDHA UGT2B10 CHKA ALDH1A3 ATP6V0C PDE5A

Column: NIHMS1658641-supplement-5.xlsx-Section_IV_-_Metabolic_GeneSet-Unnamed_61
Caption: native BJ parent cells at the fibroblast, iPSC, and MSC fates, respectively (Figure 5A; **Table S4**)
Genes (8): ALDH3B1 G6PC1 POLD4 ADH6 COX10 UGT2B7 POLR1B PLPP1

Column: NIHMS1658641-supplement-5.xlsx-Section_IV_-_Metabolic_GeneSet-Unnamed_62
Caption: native BJ parent cells at the fibroblast, iPSC, and MSC fates, respectively (Figure 5A; **Table S4**)
Genes (8): COX8A PNPLA4 UGT2A1 GUCY1A2 ALDH3B2 PLPP2 UPP2 PGM1

Column: NIHMS1658641-supplement-5.xlsx-Section_IV_-_Metabolic_GeneSet-Unnamed_63
Caption: native BJ parent cells at the fibroblast, iPSC, and MSC fates, respectively (Figure 5A; **Table S4**)
Genes (8): COX7C CTPS2 CYP3A43 LYPLA2 FHIT UGT2B4 ALDH1A3 GPI

Column: NIHMS1658641-supplement-5.xlsx-Section_IV_-_Metabolic_GeneSet-Unnamed_64
Caption: native BJ parent cells at the fibroblast, iPSC, and MSC fates, respectively (Figure 5A; **Table S4**)
Genes (6): UGT1A9 PLA2G2C POLR2J2 ADCY3 ALDH3B1 UGT2B17

Column: NIHMS1658641-supplement-5.xlsx-Section_IV_-_Metabolic_GeneSet-Unnamed_65
Caption: native BJ parent cells at the fibroblast, iPSC, and MSC fates, respectively (Figure 5A; **Table S4**)
Genes (7): SDHD ALDH3B2 AGPAT1 ADCY2 UGT2B15 DHDH CDA

Column: NIHMS1658641-supplement-5.xlsx-Section_IV_-_Metabolic_GeneSet-Unnamed_66
Caption: native BJ parent cells at the fibroblast, iPSC, and MSC fates, respectively (Figure 5A; **Table S4**)
Genes (6): NT5M ADCY1 SDHB CYP3A43 PLA2G2D GSTO2

Column: NIHMS1658641-supplement-5.xlsx-Section_IV_-_Metabolic_GeneSet-Unnamed_67
Caption: native BJ parent cells at the fibroblast, iPSC, and MSC fates, respectively (Figure 5A; **Table S4**)
Genes (6): SDHC POLA1 UGT2B10 DUT UGT1A9 LPCAT2

Column: NIHMS1658641-supplement-5.xlsx-Section_IV_-_Metabolic_GeneSet-Unnamed_68
Caption: native BJ parent cells at the fibroblast, iPSC, and MSC fates, respectively (Figure 5A; **Table S4**)
Genes (6): UGT2B7 PLA2G12A ATP6V1G3 GSTO2 POLR3H PDE3A

Column: NIHMS1658641-supplement-5.xlsx-Section_IV_-_Metabolic_GeneSet-Unnamed_69
Caption: native BJ parent cells at the fibroblast, iPSC, and MSC fates, respectively (Figure 5A; **Table S4**)
Genes (6): COX7B UGT2B10 UCKL1 PDE2A UGT2B4 AGPAT2

Column: NIHMS1658641-supplement-5.xlsx-Section_IV_-_Metabolic_GeneSet-Unnamed_70
Caption: native BJ parent cells at the fibroblast, iPSC, and MSC fates, respectively (Figure 5A; **Table S4**)
Genes (6): PDE1C UGT2B17 POLR2J3 PLD1 COX7A1 UGT2B7

Column: NIHMS1658641-supplement-5.xlsx-Section_IV_-_Metabolic_GeneSet-Unnamed_71
Caption: native BJ parent cells at the fibroblast, iPSC, and MSC fates, respectively (Figure 5A; **Table S4**)
Genes (6): CHKB UGT2B15 UGT2B4 ADSS1 POLR1A COX7A2

Column: NIHMS1658641-supplement-5.xlsx-Section_IV_-_Metabolic_GeneSet-Unnamed_72
Caption: native BJ parent cells at the fibroblast, iPSC, and MSC fates, respectively (Figure 5A; **Table S4**)
Genes (5): COX6C ADA POLR3B PISD UGT2B17

Column: NIHMS1658641-supplement-5.xlsx-Section_IV_-_Metabolic_GeneSet-Unnamed_73
Caption: native BJ parent cells at the fibroblast, iPSC, and MSC fates, respectively (Figure 5A; **Table S4**)
Genes (5): PLD2 COX17 ENTPD4 UGT2B15 ENTPD8
